Gene lists read by software from the paper's tables and supplementary files (Rummagene). Names were converted to human gene symbols, whatever the organism studied; row order is not kept.

Genes (32): SERPINE1, SERPIND1, FGB, F2, F5, FGA, GP1BA, PLG, JAK2, SERPINF2, SERPINC1, F13B, HABP2, PLAU, ADAMTS13, F10, F12, HRG, PLAT, F8, VWF, PROS1, F11, F13A1, CALR, F7, F9, PROC, MPL, GP6, THBD, FGG
Column: 10-1055-a-2217-9837-s23090375.pdf-0-Genes

Paper: PMC10965312
